Source: Rummagene, which extracts columns of genes from supplementary tables. Genes are given as human symbols even where the study used another organism, and not in the table's order.

Genes (12): BIRC2 BIRC7 CBLB HUWE1 MDM2 MYLIP RAD18 RNF4 SIAH1 SMURF1 STUB1 TRAF6
Column: f1000research-9-23405.nxml--E3_ligase
Caption: activity of RING finger and HECT type E3 ubiquitin ligases ( Figure 1 and **Table 1**)  List of E3 ubiquitin ligases forming oligomersSMURF1NEDD4.1HUWE1E6APBIRC7cIAP1TRAF6RNF4MDM2RAD18Brca1Cbl-bIDOLSIAH1CHIP

Paper: PMC7005916
